Source: Rummagene, which extracts columns of genes from supplementary tables. Genes are given as human symbols even where the study used another organism, and not in the table's order.

Genes (11): ABCB4, ASNS, CREBBP, FAAH2, HS3ST2, HS3ST3A1, MED25, OXCT1, PIK3R6, PLA2G6, RAB14
Column: fcell-09-709490.pdf-0-to_the; fcell-09-709490.nxml--Symbol
Caption: of 13 genes were identified and subsequently used to construct a prognostic gene signature (**Table 2**)  The optimum prognostic signature DERsABCB4ASNSCREBBPFAAH2HS3ST2HS3ST3A1MED25OXCT1PIK3R6PLA2G6RAB14SNHG11SNHG20

Paper: PMC8506032
